Source: Rummagene, which extracts columns of genes from supplementary tables. Genes are given as human symbols even where the study used another organism, and not in the table's order.

Genes (7): CDKN1A, BBC3, PMAIP1, BAX, TP53, GAPDH, MDM2
Column: nihpp-2024.10.23.619961v1.nxml-Table_1-Gene

Paper: PMC11565735
